Paper: PMC3303697
Source: Rummagene, which extracts columns of genes from supplementary tables. Genes are given as human symbols even where the study used another organism, and not in the table's order.

Column: v1.xml-Table_2-Protein_name
Genes (12): CACNA1D CASK EPS8 FN1 LRRC4C MYO15A MYO7A PDZD7 USH1C USH1G VEZT WHRN
